Paper: PMC10104878 (part 18 of 99)
Source: Rummagene, which extracts columns of genes from supplementary tables. Genes are given as human symbols even where the study used another organism, and not in the table's order.

Column: 41419_2023_5788_MOESM3_ESM.txt--Unnamed_69
Caption: on five independent GBM expression datasets for all the human TFs [33] (Supplementary Table **S2**)  Supplementary Table S2
Genes (1014): CLEC1A TMEM160 STARD10 ZNF573 BDP1 ABL2 STK33 TM9SF4 SYDE2 SCAP POLRMT GLCCI1 SLC9A6 PHIP OSR1 DHX36 PCOLCE IL17RD CASK CHAMP1 SIAH1 CYP2C9 EHF NEUROG3 RPL27 CBLL2 EFHD2 ANKRD40CL DPYS DNAL4 CNOT3 SPTBN5 DGCR6L MYO9A PDCD1LG2 LMAN2L SP140L INSL4 H2BC13 PATL1 CSTA AMHR2 PLEKHN1 PSMC6 PHLPP1 TSLIG3C BRD8 PAX2 FAT3 PGLYRP4 FADS2 MTG2 TMEM67 DCHS1 NUP188 DEDD2 CDIPT MED1 CPSF1 KCNK4 KANK3 COIL PARG VAV1 CYP7A1 ZDHHC19 RAB31 SEMG2 VAX2 HNRNPDL ZNF180 FOXO1 SPATA2 FOXP4 PRRC2B ABCB4 RPUSD4 HOXD12 PDHX YLPM1 RALGAPB ZNF34 GLI4 SCN2A ZBTB39 TNNI3 PHF2 TTC4 TNFAIP8 KDM3A GKN2 STING1 AMBP CEP170 YES1 TGM5 NLGN1 TET3 VRK3 ADIRF AJUBA SLC9B2 ADRA2B SCGB1A1 SPDEF CCL17 CFP ATN1 TNK1 CCDC142 CTDNEP1 PRKACA CUEDC1 ZNF438 ATAD2B CCL13 LMBR1L REEP4 NR2F6 EDDM3B FN1 AAK1 SLC16A8 MBNL1 ZNF277 MARCKSL1 ZNF776 HIGD2A UBN1 APOB SUPT6H APOA5 PNN CELF3 SPEN ZBTB7A MAU2 SP2 NFE2L2 B3GNT3 CA3 BYSL H3-3A ZBTB40 ZNF827 SH3KBP1 CCDC32 SLCO4A1 MYCN ASB10 TACC3 FOXN4 TTN PRICKLE3 SEMA5A RFPL3 CLK4 AGXT RABGAP1 HIRA KCNB1 ARHGAP45 XRCC4 ERVW-1 TSPO CD86 CNIH3 RUNDC3A ASPRV1 ADCYAP1R1 KATNA1 RER1 CBX3 UBOX5 CDC42EP4 POFUT2 ZNF283 CDH15 PRDM16 TSPAN13 FBXO42 PCDHA5 CHD4 CRAMP1 CHRM1 LPXN TEX10 DTX1 POLR1A ERH OSCP1 FAM53B ALDOB C12orf43 DSTYK MED13 CDC42BPB CHERP ZNF274 OTOF ZSCAN32 H2AZ1 NBEAL2 SYNE4 TRIP6 CXCR5 LAMB2 CHRNB3 TMEM184B PRR5 ST3GAL1 GOLM1 TAF7 EPHX3 BIK ESR1 NKX3-2 PSME3IP1 ESRRB NCK1 CCT3 GABRG3 FSTL1 ATXN7 BORCS6 NUP153 ADARB1 TRAFD1 FBXO24 ZNF839 AIRIM TBKBP1 S100G STX16 ASB7 MATR3 ALDH5A1 CPAP TOM1L1 ZNF10 MYO5B DEF6 PIAS2 GPR107 KIR2DL4 DYNC1LI2 AZI2 TMEM116 CD55 BMS1 TAAR2 TMEM123 ALOX5AP MTF1 VPS13C TAS2R16 KLK11 KRTAP4-1 TVP23B FBXL18 PALS1 GNAZ RNF149 JADE1 PIK3CD CRIPT PRMT2 SLC25A42 EPM2AIP1 BARX1 ZIC3 DLK1 TNFRSF18 TBX21 MR1 CLCC1 ZKSCAN1 ZBTB47 ETV4 FOXB1 PDILT ZNF662 LILRA3 S100A11 LMAN1L ARHGEF7 PPFIBP1 CD22 ADNP2 WNT5A PGF SMPD3 PRODH2 TMEM190 KIN RBM28 ASPN CDSN BLMH NSF ADAM11 GNG13 SLC25A11 BRCC3 SYNCRIP CDC40 CCL25 MYO9B PM20D2 MTHFD2L SEMA4B ROCK2 LILRA1 TSNAXIP1 CCDC57 CYBB ADAM30 ABCF3 LLGL1 NME4 KNL1 SIRPB1 PPP1CC NEK11 CFAP45 CMTM1 GIPR COG2 CDIP1 UCK1 TEDDM1 DIPK1C TSPY2 FEV GEMIN4 GDAP1L1 RANBP10 TMEM248 ABCB8 MSMB VN1R1 RBM5 ZKSCAN5 GATA1 INSL3 MTSS2 ZNF75A MTMR3 DKK4 SLC35D1 MED6 NGLY1 WSCD1 TERF2 TOX3 USP48 HNRNPH1 HIPK2 MYH3 ORC1 GAA GBP2 BAZ1A TOM1 DCP2 CDK17 SRRM2 UBA3 ANKRD36B SCN3A MTSS1 SLC34A3 ENKUR ADAMTS6 GOLGA2 C22orf15 ZNF391 ASPM VANGL1 NEK4 CAMK2G GNG5 SLC8A1 TNNI1 TRO CCND2 COL4A1 MTMR8 ZNF766 DRC8 C6orf47 MYOG MOB4 KDELR1 BMP1 BAZ2B ZNF7 KRTAP1-3 GARRE1 SARM1 MAGED1 ZNF507 HCN2 ZNF43 ACTL7A PLAT STOX2 PKNOX2 DOK3 C14orf180 PCDH7 CHRND SIX5 DENND2A ANKRD23 TOP2A DCAF7 HMG20A JMJD1C OPRPN ZNF282 ZNF816 TRPM4 ZNF570 TMEM33 ECH1 SLC6A4 ARHGAP35 UBR7 CAND2 POLR2I ADRB3 ASB6 ZNF263 ZNF596 GLT8D2 CATSPERG BRWD3 ZSWIM8 EDN3 LAMC3 FUT1 RABIF PRSS55 APCS BNC2 ZNF627 KRTAP5-9 MARK1 UBA6 COL3A1 EFS CLIC1 SLC39A14 YBX3 FKBP8 ZNF212 PHACTR2 PTTG1 WDR82 ASMT ASCC3 ARMC7 MUL1 OR2F1 C10orf88 NOL11 STARD5 CPN2 MAGEA4 ROBO2 SLURP1 BEST2 TMEM79 GLP1R SLC1A2 BUB3 GAB3 TAPBP RAPGEF1 AVPR1B ZNF227 TACC2 NFYB SHPRH PRAC1 CASP5 PIAS4 ZNF287 CFAP74 CRYGS BEND6 KRI1 PMS2 MLH3 GATA4 FXR1 CLIP2 DDX3X WDR24 KLK13 SACK1A ESRRA PRSS21 CBLN1 SOCS7 CBX1 TPSG1 EMP3 KRT14 CRY1 HOXC4 APPL2 SLIT2 YIPF6 RAB11FIP2 RGL2 GPR150 NOSIP TRIM35 ACVR1B SLC17A9 TNNC1 PYGO1 DACT2 ZNF519 TNPO1 CPNE7 PPP3CC INO80B LRIG1 HMGCR CYP20A1 SOX18 EPN1 ZNF530 CCDC88A B3GALNT2 MTA3 SPTAN1 PPP2R5D FUT8 ERCC5 ZNF148 CRYM NEMF ALKBH1 ZNF671 RAD51B CCR6 C6orf89 UGCG VIPR1 CCNC C8B ATP2A3 CHRNE ETV2 NOL8 DHX9 PCDHB14 DENND3 VASH2 MRPS10 TELO2 NRDE2 AFF4 GPR27 HAUS2 NARS1 VMP1 CENPC PLEKHF2 PTPN5 BMP6 THAP2 TNIP1 NUDT13 C17orf78 UBR4 EPB41L4A USP11 IFI44 TCF21 ENPEP IFI44L EPYC BOC SUMF2 SIKE1 IFT56 NR1I2 CSF2RA INA PIP5K1A TXNDC15 WDR81 ANKS4B ZNF496 ZNF486 FER ZNF559 NECTIN1 CBX4 TRANK1 CSTF2T FBXL7 FCER2 FOXL2 MISP SPTSSA PTCD3 VDR ELAVL1 MAPKAPK2 CDNF PGGT1B SLAMF8 MST1 EDEM1 BCLAF3 CFAP410 PARP10 AP3D1 IGFBP1 NAGPA PBOV1 ZNF236 CNTFR ACADS RECK TFAP2C CHTOP ZNF221 DDX47 ZCCHC24 GOPC BCAS2 ZNF383 KBTBD2 ZCCHC10 MIEF2 RNF6 TMEM259 VWA7 TNFSF8 VEZF1 LMO4 YWHAG FAM193A RBM8A ADAMTS12 VPS13A ARMCX4 GH2 FAM47C CES2 CFAP184 CRX FRAT1 POU1F1 GAP43 IGSF9B DNAI4 TGM2 KRT76 CACNA1I PSMD5 KDM4B EML4 CAST DMAC2 ARK2C TCF3 ACIN1 LGALS1 AKAP1 MOBP CELF1 UGT2B11 AFF2 SS18 ARFGAP2 FASTKD2 PTGIS MIP PPIP5K2 SMCO1 ANGPT4 HARS1 CDHR1 KCNK15 ENO1 E4F1 HPF1 GIP HOXB13 PHTF2 SMARCA4 COL2A1 WDR12 HPCAL4 KRT79 RAB8A DNAAF2 HJURP FBXW5 CASP2 CDCA7L PDGFA OTUD7A FOXN3 CEP95 FADS3 MSS51 TSPYL2 ACY1 SLX4 UTP11 RNF43 TFDP2 SEC31B NXPH4 GJA8 CLTC ZSCAN9 NMRK2 ZNF646 SETD5 GJD3 MYNN ZNF680 TMPRSS6 ZFP30 SRSF10 FICD RARB GALNT5 PHKB RXFP2 COL21A1 SYNPO2 APOBEC3C ZBTB11 TIMM44 UBAP2L PNMA2 CHMP1B LRIF1 ARL4D IRAG1 NDC80 CRYAA MIPOL1 RNFT2 HCLS1 ZHX2 CCL22 NCKAP1 ZNF609 ZNF417 WNK2 ZNF326 CCDC24 CHRNB1 APOBEC2 CCDC47 WDR5B NMUR1 NOXO1 MYL4 CHEK1 NOM1 BCL10 TUBG2 PDIA5 ZNF793 DLGAP4 PHACTR3 CNGB1 FMN2 CFTR RAB17 MON1B TBX10 NPHS2 RAVER2 ZNF184 ATAT1 CDC27 USP54 TEPSIN BCHE RNF126 PAXBP1 CEBPB ZZZ3 LRFN1 TSC22D3 ZNF773 LPAR5 HMG20B ZNF738 CFHR5 TNS4 ATG5 ZNF428 HEATR5B SLC26A6 OTOP1 CREB5 ADGRV1 FUS EZH1 IFNL2 SPRYD3 MOCS1 FXYD7 MED12 ZNF92 MSH6 CD19 ILF2 ZNF584 ARHGAP6 ICAM1 SGSH TIGD1 CLSTN2 ZNF711 RUFY3 HRH4 KCNE4 METTL22 TOP1 SRSF11 KIAA0040 PYGL ZAN LGALS14 PROX1 LRIT1 MKLN1 POLK NOVA1 LCE5A TRIM28 KRT15 PTBP2 CYP2A6 SERPINB5 ARFGAP3 SPATA18 ALDH1A3 CDH6 FGB ATF7IP CACNA1F ALDH3B2 CCP110 HS2ST1 GRIN2B PHLPP2 SPATA32 ZNF160 RRP8 DBN1 GALR3 SALL3 PNISR ALPP RDH10 FANCL ATRX RPL37A CES3 CIB4 PTGER1 ZFP14 DEPP1 VSTM2L WDR33 CMTM5 HOXC9 ZNF561 KCTD3 MX2 CEACAM3 SMYD5 SHANK2 PSPC1 SH3GLB2 MAN2A2 IL13RA1 INTS12 DKC1 TJP1 RBM48 ALPG TRIM2 PDE4D GTF2I PRRT1 ZC3H4 DOCK2 ZNF619 OR2J2 CAP1 ELF4 RNF138 ZNF649 NDUFAF7 AGBL2 CDH17 IGF2BP3 PCDHB6 SMARCC1 APOA1 ZFYVE27 SFMBT1 ZNF3 UNC13A N4BP2L1 MAML1 CHRNA4 CYP26A1 TNFRSF21 DLG4 HNRNPUL1 PSMD13 KLF10 SCP2D1 SLC1A1 CANT1 CSF2 REN EPHB3 EXOC3L1 RRBP1 LRP10 GSPT2 SMAP2 ATP8B3 SEPHS1 DNAJC2 GNA15 TLX1 NRL NHSL2 COCH OSR2 CCDC69 LTN1 ABCC2 SPINK5 SLCO4C1 PHF8 CAMSAP2 EML5 SCUBE1 SNRPF SETD6 SUPT4H1 SASS6 MOGAT3 RNF208 ZNF44 PDCD7 ZNF701 SLC23A2 ZNF444 MTMR12 INSR GNA13 RESF1 LUZP2 LHX3 SLC27A5 C1QTNF6 ZNF563 ZNF599 DTX3 ZNF449 SLC34A2 CLDN6 NAP1L4 KLF12 RDH11 DDHD1 TBCD PPIC SFT2D2 GSDMD DOHH ZFP82 HDAC6 HCFC1 ZNF784 RPS5 TMEM169 AMN1 METTL16 LRPAP1 KDM5B SMYD1 RPTN SPRY1 POSTN ZNF607 SLC30A2 ZNF135 CENPK GPR156 MMP24

Column: 41419_2023_5788_MOESM3_ESM.txt--Unnamed_70
Caption: on five independent GBM expression datasets for all the human TFs [33] (Supplementary Table **S2**)  Supplementary Table S2
Genes (1014): CRNKL1 LUC7L3 OTOP3 NSUN3 CBL ACSM1 NFYA TNFAIP8 SPATA17 CLIP2 ABCB1 TBXT LAIR1 CALML5 ZNF761 NCKAP1 TYR PRDM1 APOA4 CALD1 CLCN6 ANKRD50 FOS ADRA1D POLR1B PANK4 CHRNA4 PAX8 CELA2A SLC6A1 INTS9 MCM7 ENG KRT15 KDM4A ELOB BMP10 PIWIL1 SLC22A11 L3MBTL1 FHOD3 ZNF473 PHF21A FNDC3B KLK12 EVX1 PRSS22 LCE1D SMNDC1 GLIS2 ZC3H3 TOX3 ZNF566 BMP7 C3orf22 SACK1A WWC1 GADD45G LAMB2 SNRNP40 ENTPD1 MOSPD1 MTX1 SLC32A1 C14orf93 ZNF805 CNBP SH3YL1 GARRE1 SPRY4 OR1D2 ESRP2 MYNN GOLGA2 ZBTB48 SUCO IMPG2 MED12L RREB1 TSHZ1 ZNF182 CLDN7 ACVR1C NCKAP1L EFCAB14 MECP2 CBX8 ADAMTS12 ZNF608 ABLIM3 CCDC97 USP49 RHBDL1 CARM1 MICU2 RAB22A ZCCHC14 SPEM2 SLCO2B1 TMEM79 CFAP410 DHX15 CDC6 ESRRB NFAT5 RASA2 RERE ANAPC1 NMD3 ZNF595 TMUB2 LRCH2 BCAS2 COL4A2 BACH2 ACSM3 METTL18 SMURF1 TRIB3 GOSR2 CLPP IFI30 PRSS3 TREH ADNP2 NDST3 HIPK4 GOLGA7 GFRA3 PCNX4 TUG1 SP100 PRICKLE3 CUEDC2 AVPR1A TUBB4B NT5C3A PAGE1 KDR LLGL1 TNNI1 BIRC5 ID1 SEC22A EPB41L3 CD5 MLXIP ISCA1 EID2 SLC16A3 HEPH ZNF776 EGLN2 CDX4 UBQLN1 FETUB USP5 PAXBP1 IKBIP SYN1 KIAA1328 ZNF45 WDR25 BRF1 IL17A ZNF175 WASL MYB FOXJ1 PPEF2 GABRP IL31RA PHLPP1 RAD23B LMTK1 DPYD ZNF320 LILRB3 SLC16A5 ASF1B ZMIZ2 PTGES3 ACTA2 ETV6 LHX5 SYNM TAF8 LGALS1 ADGRV1 FARP1 TET2 KLF12 CASK SLC12A6 EPCIP MUC16 SLFN5 NVL CLEC4C BCL9 CASQ1 TAMALIN MED25 PTPRC MAP2 MYH7 ZSCAN25 CRYBB3 HEY2 GLT1D1 ZNF202 DPH2 CD40LG OSR2 DEFB118 ZNF75A ORC4 ZWINT CACNB3 DNAJB6 ALG13 GP2 PRDX4 TGFB1 MPHOSPH9 RBAK FOXN1 PIK3CB MTRFR RBM15 BLK ZNF142 SMIM12 ZNF587 LYRM4 HAPLN3 DPT HES4 NPEPL1 NXPE3 GPATCH3 SELENOV MAPT PLCB3 RBMXL2 TBP PSG2 HNF4A CEBPB UBE2W PPP3CC ZKSCAN1 ESF1 ZNF627 CHRNA2 CASP4 PKMYT1 ADAD1 ALMS1 SPIN1 NCAPG SBSN C1orf56 STK36 AMN ZNF148 TAS2R10 APOC4 ADAT3 ZNF585A JUND MACF1 HMGB1 PACSIN3 ZKSCAN3 MYO9A SMYD1 GRB2 UBE2Q2 ZNF140 COG3 SLC22A8 EPRS1 POLL KRT14 SCN3A KANK3 H2AP CAMK2N2 GRIA3 ASAP1 FUT5 MATN1 G2E3 TBX1 MISP CDKL2 MARK2 ZFP28 ZNF510 CAVIN1 FUBP3 MOCS1 CAMK1D SPMIP8 SLC22A14 SPINT2 GLCCI1 CA5A TERF1 RABEP1 UCK1 RNGTT ADAM11 GOLGA4 ATF5 MPZL2 ZNF677 NSUN7 BNIP3 CALCA ZSWIM8 R3HDM1 ANXA9 SPATA7 PMCH KCNIP2 SAYSD1 LITAF KIR2DL4 ZHX1 EML5 ETV1 ATP2B1 SLC39A9 APOL5 TUT4 AGRN CRYGC PSPC1 SLC7A7 THOC6 GLTPD2 STAMBPL1 NCOA1 LRRC4B EMSY SUZ12 ROS1 USH1G CEP89 RAB27A GPR153 CRCP CDKN2AIP GTF3C6 SUPT6H TRAF6 C1orf35 DLL1 TPM1 EP400 EPN1 NR1D1 PPWD1 ARF5 GSK3A TSEN2 CUL5 VIL1 FKBP14 CHCHD3 GGA3 GMEB1 CTC1 PPIP5K2 ANGPT2 CDH7 GPR156 SPDEF GABPB2 DDX4 RIN3 CYFIP1 ARAP2 CD58 NRIP1 TAS2R5 COL3A1 ZNF33B UNK MAGED1 ARK2C KRIT1 CCN5 S100PBP RARG SHPRH SLC28A3 MAB21L3 ZNF789 ZNF285 CMTR1 IRF4 SLC35D4 MYT1L EFCAB7 RUNX1 SLC71A2 GLIPR1 TRAF4 MTMR9 DNAJC17 BCL7C POGLUT2 GJC1 UMPS TXNDC2 FCN2 VSTM4 FBN3 PDCD1 BPTF ARID2 PITX3 AKAP13 XXYLT1 MRPL3 ZNF496 PMS1 IDE SOBP RCN3 EFEMP1 ZNF780B CSTF2 DEFA6 RIPOR1 MTG1 CPLX1 GRWD1 AMBP TRPC3 CCR4 CSTF3 E2F4 MAPKBP1 LDAH ZNF8 FSHB DCAF1 ABCA12 SPIN3 APCDD1L COL6A1 AQP2 TAF4 SWAP70 VAPB PKD1 FBXO38 SCAMP3 TUBGCP4 OAT KIF12 NASP RIT1 FKBP10 MUCL3 SLC2A4 DENND2A VPS72 CLNS1A SLC17A2 GNG3 ZNF211 UTS2 MGRN1 SLC8B1 FBXL3 ATF6B IL17RD STAG2 DDX18 KCNN3 GNRH2 ADAM15 GPR15 GUCD1 ACOXL LRRTM2 MOB3C CHSY1 HSPBP1 ERLIN1 ADM2 NFATC4 GNAI3 MAFA CLEC4M GOLGA1 RIPK2 FNDC11 ATG2A FLT4 H4C7 PTPRT HPS4 ELANE SLC22A17 MTFR1 CLDN20 RNF4 SMAD4 SAFB ZNF567 CHAMP1 ZNF91 EXOC6B SCN9A SIX3 ESRRA DGKE H3C1 HNRNPM LYL1 AP1M2 ZNF417 RAP2B TGFB2 GJA3 SEMA6A SHCBP1 SLC25A43 LCMT2 RDH14 RSRC2 WNT8B LAD1 VIPR1 PODXL2 HAVCR2 OBI1 CEACAM5 SLC75A1 PRLH ZNF25 TGFBI SRF CDX2 TTLL12 MOV10 DSEL TTLL7 LYPD3 ZNF507 ERF CDC42EP4 KLK2 TSNARE1 BMS1 TXNDC12 BBS10 POLR3C FAM76B RPS6KB1 HMGN4 ADRB3 OR10H3 RELA CHERP CHST5 CHRNB2 SHCBP1L SRPK1 SPINK4 PTPRO POLA1 DESI2 HNRNPA0 CENPI ATP2A3 ADTRP CSTA ASB2 PNMA2 LRCH4 GPKOW CTNND2 CNNM3 RIBC1 C1orf52 TRMT5 RETREG2 SENP7 AVP PIAS2 ST6GAL1 MAMLD1 MLANA KIF15 GTF3C5 MMP1 SIKE1 CDKN1C BTBD9 UGGT2 EPB41L5 SREK1 KLHL29 F9 TBC1D22A DNAAF1 ZNF416 SPTB RNFT2 ADGRG1 SLC30A7 PPP1R15A GGT5 BRD4 EMP1 WBP2 SACK1B FDX2 REV3L CYP1A2 PPP2R5C TBCCD1 ATN1 SGF29 ZNF275 GUCA2A CTPS2 ABCD1 PAF1 SPON2 MICOS13 NFE2L3 FTCD ZBTB16 SP4 SALL1 ZNF559 ZNF613 AFM MNX1 MZF1 GAB3 HIVEP3 FHDC1 FBXW8 ATMIN HNRNPH2 HKDC1 SYCP1 CXCR5 DSCAM ZBTB11 TRIM4 BEST2 SNX2 RWDD2A DCTN1 PLA2G2F VSX1 PHF12 FOXP3 PEX11B ZNF141 STXBP5L CYP2B6 COL4A4 RABGAP1 KHK TREML2 SARM1 HECTD3 ALDOB ZFP30 ANAPC10 AMELX KLHL13 CHML NEK6 EID2B NRGN CD4 URB2 KLHL20 TK1 DEPDC1 PLXNA3 CDC42SE1 YES1 G6PC1 C7orf25 KIF21A ZC3H4 ZHX2 SUGP2 ZNF441 SRSF11 CRABP1 ZNF708 DSC2 LIPE ZNF428 SAMD10 SYNJ1 VGLL1 DNMT3B CRTC1 KANSL1 VIPR2 CCNI ADCY2 BRI3 CLGN STARD10 SOX18 SEMA3F PYGO1 KMT2A FERD3L REXO2 ATP8B2 ZFHX4 TICRR GON4L TAF5L ATP4A CHD1 RHAG SCD5 CXXC4 EIF2AK2 SLAIN1 GMDS ZFP37 CAPN1 TMEM218 ZC3H7A TCL1A CDC50B GPR18 ATP1B2 AGO3 ZNF711 PRAMEF10 BTG3 CCDC70 ZNF439 TOP2B PRKD1 APC JDP2 SBNO2 TP53TG5 ZNF99 HTR5A DENND5A CEACAM1 CEP350 SFSWAP SBF1 MTRR ZNF177 SRRT IL5RA ZNF235 ZNF232 ZNF526 OR52A1 UBXN7 SLC66A2 CEBPZ ASTL CCL25 CHD9 LRIG2 FNDC3A CBX2 CD79A TMEM129 CENPE PKNOX2 AP1G2 LY9 PADI2 EHMT1 IFT22 TNPO3 ZNF519 BCL2L14 RGPD1 CEP85L ZMYM1 WNK2 KRTAP4-1 PLAT SNX15 DBN1 DDX17 SLC7A6 RRN3 PDGFRB OR51I1 CACNB4 DCLRE1C ZNF492 ZNF358 JPH2 SLF2 FGG YIPF6 USP33 AKAP5 TCERG1 SALL4 LDOC1 CIB3 AIM2 DNASE2 SI CREB3L3 MRPS2 HUWE1 POU1F1 TMEM177 FGF21 GMCL1 PARP10 NPNT GFI1 ZNF253 LTN1 C2orf42 CEPT1 CYP2W1 RPS6KA1 ATP10D CIB4 GHRHR ZNF71 MACROD2 GIGYF2 TESMIN SPINT1 ODR4 FZD9 KL CWF19L1 ZNF668 ABHD13 SF1 GPNMB TBKBP1 ANK3 TRIM62 JPH3 VIRMA KLK13 KAT7 ADNP HSP90AB1 ZNF512B CIDEC IFITM2 RSBN1 ZNF549 PPP1R12C CDC16 EML3 NAT9 TRAM1 LCN8 SHISAL1 GNAQ VAX2 DCUN1D3 KLHDC8A MYO6 PSMD8 CDC23 SLC27A5 PRR15L ZNF471 HOOK1 SULT2A1 NAV2 NUDT12 ABCA3 SPC25 ZNF197 TPRG1 PPP1R12A CSMD2 GOSR1 DOCK2 SEC31B COL26A1 FKBP8 ZNF518A CD1C BTNL3 CYP11B1 KRT83 PDPK1 AFF1 ZFHX3 NR3C2 PDCD11 NOL11 CEBPD TMEM259 POGK ZSCAN10 UMODL1 ANP32D TRIM15 ARHGAP17 ESR2 PIK3IP1 SH3GL1 ZNF721 ATP2A2 PRRC2C PROCR TMED4 RAB25 NECTIN1 FXR2 SEC23B SMIM3 GALR2 SHISA2 NUP54 OR5I1 NOVA1 C1QL1 TOM1 DENR PTPN6 MYL9 UCP3 SLC67A1 KRT85 SDCCAG8 SPATA13 APOBR CPLX2 SLC25A53 EHMT2 LSM14A COL5A1 CLK1 TJP3 BCAM CSF2RB KPNA4 LSM8 MYT1 ASXL3 ABAT TEX2 PHYHIPL TGOLN2 CDCA8 INKA1 TMEM150A NELFCD TECR CCNP LPIN2 ZNF692 PKNOX1 HDAC7 YTHDF2 SLC17A3 FAT2 ARHGAP35 RBM10 CCKAR RHOJ CTSL GAS2L1 HCN4 UTS2R PLAUR CSNK2A2 DHRS12 ACTL7A RABGEF1 TEX13B SH3BP4 PHOX2A ASB10 GRIA4 DPF3 RIOK1 FOXP1 NPB BORCS6 SLC24A4 NKTR KDELR3 EIF1 BAIAP3 HAT1 CEP57 NPC2 NONO DUX1

Column: 41419_2023_5788_MOESM3_ESM.txt--Unnamed_71
Caption: on five independent GBM expression datasets for all the human TFs [33] (Supplementary Table **S2**)  Supplementary Table S2
Genes (1004): GALE ZNF680 HERC2 TPRG1L IFNGR1 ZDHHC22 TIMCC SNRNP70 LHFPL2 ATF7IP BRWD1 GNPAT OR5J2 CIZ1 MAP4K3 BCLAF1 FSTL1 CAPN12 TP53 KLHL40 OIP5 CTSG CRISP2 ADD3 AP2A1 GAS2L3 CEP95 CHMP1A CHRNB1 HES6 LSR EPB41 GNAI2 ZNF304 CEACAM1 FETUB PTMA TULP1 ABO GPATCH8 HES7 RBM10 GLA FANCE DTX3 SYNCRIP E2F2 PPP2R5B PEX1 REV3L SERPINI2 ROBO4 TADA1 USPL1 SRSF7 GIPC1 MEIS1 SAMD9 CHRNE KRT15 GCN1 IFI44 KIF16B CER1 DIO3 TMEM252 CFAP210 ACE APOOL ABCA3 ZC3H4 NMUR1 ZNF772 PPP4R3A SYMPK GPBP1 NOCT NEK4 GATA1 LHPP TCF7L2 DEAF1 CENATAC SLC26A1 YPEL1 ECT2 SERPINH1 SMC5 ADAM20 KCNA5 CMSS1 ADGRA3 ZNF559 XPNPEP2 GPHN CKAP2L PRR13 GBP1 DNASE1 CDH20 RAPGEF6 RBM15 ZBED5 TNFSF11 COX10 IPO9 ZNF227 OXTR ZFHX3 GPR153 OR2C1 CACNA1I MAP3K11 PHLDB1 MIS12 TMEM131 PCDH17 STMN3 ARL15 ATP1B4 CHFR THAP1 SNX8 ALG5 GLYR1 PIAS4 PMF1 NBPF3 SLC7A11 ZNF189 IQCF2 RSL24D1 DENR FN1 ETV6 NCLN SIM2 SLC35D4 FAM209B IBTK DRAM1 H3-3B ZNF571 HEY2 JADE1 SPX TMC8 TACC1 ZBED8L ARFIP2 TACSTD2 LSM5 TFCP2 CLCA1 CLDN18 TRIM33 RRP8 LUC7L3 ILF3 FSCN3 MAPK8 EFEMP2 ZNF780A ERF ALOX12 KIAA0753 NCKIPSD ECI2 KCNIP2 TRIP6 LCAT TRPT1 KLHDC7B AP1M2 UBQLNL ACTL7B PRKCA COPS6 COL11A2 CBLL2 PARP2 INPPL1 PPY MECR SMO CNOT3 CFAP410 PCID2 BCL11A ITGA11 FTMT PRELID3B PPWD1 PELI2 PLEKHM1 WNT6 PCSK5 SRSF10 PPIC GAS1 PYGO2 SUPT16H CNOT6 GJA10 SSBP1 ZNF219 SDCBP2 RAD23A CHERP MROH7 SMNDC1 STEAP1 GJA9 UPF2 DNALI1 RBMS1 ABLIM1 GJB3 IFNAR1 CLDN9 GPX7 IL1RAPL2 TTI1 LRRC46 BPIFC ZNF266 ATG5 MID1 GAB1 RNASE7 LPGAT1 TCF4 HOXD9 C6orf47 POLE STAMBPL1 BMAL2 INSIG2 DPF3 RPRD2 TCEAL1 STAB2 ZBED3 PHOX2A ATP6V0A1 CSPG5 EFCAB6 LMO1 LMAN1 RNASEH2A OR2B2 DHX15 MISP CHGB C14orf180 PLCG1 AQP3 XRCC6 UBA1 TIMM44 NHSL1 UPK3B SMAP2 HNRNPD ATP4B TBXA2R LSG1 PDCD7 MOCS1 LUC7L STOX2 DESI2 LZTFL1 GSK3A GPR137 OSBPL8 ARB2A AQP4 PPP6R2 KATNBL1 IL36A VPS18 BFSP1 SALL2 PPP2R5C TSSC4 SLC45A2 DNAJB6 PPP6R3 AKT3 ZNF709 ZNF292 ETFB ACSS2 DCAF7 ATR CDC37 ZNF347 CTAGE1 RUNX1 ULK1 CST11 SIX5 SALL1 AMER1 HNRNPH1 TMEM259 B4GALT6 HYDIN PAK4 STIL TGFB1I1 GPR183 CEACAM5 APOA4 SLC26A7 PBX1 ZNF585A ZBTB7B ARHGDIB DOT1L TXNDC16 FCN2 DIS3L2 CYP27C1 SIRT5 SPATA32 LCE5A CD37 UPK1A MED31 FGF11 VPREB1 ZFR2 RBM12B NISCH UBP1 CRYGD WNK1 NMBR DDX6 LEPROT MPHOSPH9 TEX11 RNF112 POU3F1 ADGRF5 LILRB5 PPRC1 ZC3H14 MBOAT1 SPIN1 HAP1 NBEAL1 TSPO2 STIM2 TMEM92 RNPS1 GANAB BARX1 MND1 PLPPR4 ANGPT4 CHST13 DPF1 NR0B1 DHX34 NRAS HCAR2 CTDSP1 SBNO2 REXO2 BORCS6 CLPTM1 ALAS2 ELF4 ZNF10 PILRB ZNF646 KHSRP BBX SOX3 TRPV4 CDKL5 RBBP5 KRTAP11-1 ZSCAN31 LMO2 PGRMC2 MPIG6B H1-0 CABP2 NOS3 TEX261 SLC2A2 RNF8 ZNF552 CSPP1 CTDP1 AIRIM SYT8 ANXA9 THBD LRTM1 SCRT1 BSND CD40LG TNFRSF21 UFSP1 BFSP2 VSIG2 INTS2 FYCO1 CHD4 REEP4 LDLRAD3 ARRDC3 CRLF3 FOXJ3 NFE2L1 ZNF362 CREB5 RHOB UBR2 STATH DSCC1 TLX1 ZNF235 UCN2 KIF26A KMT2A HROB NEIL3 ZNF615 GRINA ENPEP HLA-E C3orf52 EARS2 GNA13 SLC5A5 LGALS3BP ACAD8 EPS8 RAB5A KAT6A ARR3 PCDH1 PODXL2 DDX51 TCF12 CCNP CXCR5 FGF10 DIPK2A TMEM98 ICE2 KRI1 ZNF548 COL6A2 UBR3 VIPR2 ADM2 ZKSCAN5 THEM5 PPP3CC TSKS XPO7 ZNF117 EIF3G MORN1 SPAST PRKX DAXX RHOXF2B SRD5A1 CCNA1 SLC30A7 EIF3H CBX2 B3GNT3 ZZZ3 NOL11 MLXIP MELK DHCR7 CCN2 MKS1 VPS13C SH3RF1 GPR31 SEC24A ZNF440 HNRNPH3 SCAND1 IL37 ATF6B PRSS21 NOTCH1 TBKBP1 EVI2B LGI3 NFAT5 EWSR1 RUSF1 TRIM24 JUNB ZCCHC10 SMARCD1 AFAP1 ADAM30 ZNF784 PROKR2 WASF3 CYP2C8 P3H4 MYPN SNAPIN PTPN6 ZDHHC15 C2orf81 CELA3B SIRT1 RCE1 ECI1 ZNF251 SH2B3 KCNB1 PTK2B TIMELESS ZNF3 NSRP1 DGKQ QPCT CRYAB SPDEF FAM107A ZKSCAN1 SAMD4A AFF3 LRFN5 ZNF782 ZNF689 GRIN2C AOPEP CLK4 ARL8B NEK6 VTCN1 REST ZFHX4 DDX52 CYP4F8 FGF16 TMEM45A DUX1 PLA2G5 AGRP PXDC1 TBX6 KDM4A ITIH1 UGT2B11 SMTNL1 QKI DIS3 ALMS1 LYST TMC2 HIPK3 DUSP12 POU6F1 TAMALIN UBE3D TULP4 KLK13 ZNF253 FRS3 RABGAP1L FBXL5 MYO9B PLA2G6 DNAJA3 RSBN1L PAX3 SETD2 BPIFA1 PLA2G15 RBPJ FKBP8 HMGB1 C2CD5 SPAG11B CPNE5 RAET1E POGZ RPP30 DYRK2 ZNF473 ATXN7L1 DNAJC16 PTGES2 NRIP3 TRIM47 POSTN ELP1 TSPAN12 WASF1 IL2RB SFMBT1 DNAJB14 ZNF678 SS18L1 LAMA3 ELF2 KLHL29 KRT2 HAS2 NFIX MXRA8 AOAH ZNF77 DUS2 NYNRIN CSF1 JPT1 ZMYND11 GABRB2 YY1 IDUA XPC GGT1 LIMK2 ECE1 CYP11A1 AGGF1 MYOD1 GFM2 BCORL1 RBL1 VIL1 DSC2 IP6K2 PRR15L CHM KNTC1 AKAP8L ZMYND8 MGA FASTKD1 EP400 RLF DNMT1 PRL L3MBTL1 ISL2 CERS3 KCNH6 KANSL1 MPL MTFR2 PSORS1C2 DKK4 DUSP26 C1orf52 C5orf34 TRAF3IP3 SIGLEC6 FGF19 NDST4 FASTKD3 ORC4 NOX4 STXBP5 ART1 ZNF260 STRA6 ARHGEF7 ARAP2 PLEKHN1 NASP ZBTB46 OTUD1 MOB4 SAMD5 CEACAM19 ZNRF4 COL26A1 RBM5 BCAM GIN1 MAGEA4 TSC2 YIPF1 NPFF TTLL4 TCERG1 ZNF133 FGFBP3 LTBP4 ALPI KIF1C HOXB1 FAM217B ZNF512B ZNF302 AXIN1 HECW1 CACNG6 SAE1 PRDM5 ATF7 CEACAM7 C10orf67 PSME2 TAS2R7 NCOA2 CACNG1 CDH8 BMP2 CBX4 SETD4 ZNF439 FOXA1 POLA1 CCDC59 ITPRIP CTSC MGAT5 NUDCD3 COX6B2 POFUT1 LATS1 ESF1 ZNF576 ADGRB1 CCDC88A ZFP36L1 THRA KDM5C VAT1 GALNT13 CAAP1 TMIGD2 MAFK NPAP1 SHD PCMTD2 CA5B GPR156 ATXN2 E2F1 FAM13A CHRDL2 DAGLB SLC35D1 IWS1 SLC43A2 CHST5 ZMAT2 NHEJ1 KCTD15 MAS1 SIN3B SFTPB CYP2A6 SLC27A3 SLC5A7 HIVEP1 SOX18 LHB GCFC2 ATP5PD ZNF620 TP73 TRMT61A TAS2R1 EYA3 B3GNT5 POLR2A ACP1 SEZ6 PSD TNIP2 FBXW2 SLC39A8 TMEM87A TBC1D10C PCF11 ZNF574 ARPC1B IL20RB ZNF572 GALM DNAI2 CIAO1 ERG ZNF43 CBARP ESYT1 TCP1 MFF GRM3 ZNF175 GABARAP ZNF677 WIPF2 PLIN2 DCPS DFFB INAVA HPCAL4 PPP3CB HES2 CD44 MTRF1 MRPL9 SCD5 AGPS CFAP68 TG MYL6B CSNK2A1 ZNF442 KDR SH2D2A INKA1 HSF4 DIPK2B SPN SLC2A10 SF3B2 TMEM171 ZNF26 POU5F2 PNN SPRY2 ADGRG1 MZF1 MARCO CASKIN1 MC3R LACTB TENT2 IL15RA ZNF180 OSBPL1A SBF2 WNT1 RPL23 FAM193A BRAF SS18L2 ECHDC2 UVRAG PFKL KANSL2 HSD17B1 NEUROD2 MSRB2 UBC RNF216 LTB4R2 RAP2B GJC2 MSL1 CRHR2 CEACAM3 HIC1 NFYC SCG3 MED24 DSTN PURG ZNF566 OR52A1 WDR89 RIPOR1 CHRM4 RFTN2 BRD7 USP37 ZNF121 ZNF565 ADAP1 SEC61G PRSS1 BRPF3 GADD45B MAP4K1 KIDINS220 PNISR EZH2 ZNF546 ZNF451 VEGFA OXER1 NRP1 TRMT5 CMA1 MFN2 ZNF20 LPCAT1 CYP2F1 CARS1 QTRT2 F10 TMEM121 MLLT3 DDX17 IFT88 ARPP21 FARP1 PTTG1IP CTDSPL2 GP9 RUBCN PHOX2B PTP4A1 MYNN ATP12A APC RIF1 NOVA2 BLTP3A GLRX KCNA4 TPPP2 CCDC87 AMH EID2 CAMK2A HDLBP ZKSCAN4 ZNF875 KRTAP5-1 CRAMP1 YES1 LHX5 GPR50 KAT2B CHI3L1 HAUS3 OR12D3 NUDT12 ZNF287 CBLC MC2R HEYL ZNF250 RDH11 FAM221B ZNF700 CD80 SLC9A6 SCAF8 TVP23B MAP3K2 KDM5B KIF13B SNRK CALD1 ERN1 AHDC1 RRAGC SPACA9 ASCL1 PCSK6 ZNF132 ALB VAV2 CXXC4 EHMT1 MTHFSD CRTC1 ZNF768 INO80B TENT4A CEP290 ZBTB40 HNRNPU RSL1D1 DLL1 WDR35 CENPF ZNF182 ATP9A MR1 FITM1 ABHD18 ARMC9 NDC80 CACNB4 FCER1G SANBR ZNF85 KDM1A NPAT CRYGA NXPE4 SEMA3D NOL7 NANOGP8 CEACAM6

Column: 41419_2023_5788_MOESM3_ESM.txt--Unnamed_72
Caption: on five independent GBM expression datasets for all the human TFs [33] (Supplementary Table **S2**)  Supplementary Table S2
Genes (1003): UPF1 MTERF1 YTHDF1 HDLBP ZNF771 FGF18 ADCY6 AAMP SMARCA4 OVOL1 SHCBP1 SEC61G GBE1 STAT6 ARMCX5 TIGAR RSBN1L ZNF638 DLX6 SAMD1 MTF2 CASP2 TRPV4 IER2 YBX2 CDC42BPB SEC24B RNMT LRP10 RAPGEFL1 SLC9A6 ZNF785 TBC1D9 EPHA1 ZNF548 FAH PGM2 MPL STOX2 KDM6B UEVLD ICA1L GNB2 CLDN5 ADGRV1 BLTP1 ACACA FOXL1 GTF3C1 ZNF20 TFAP2B MCOLN3 DHDH RAD23A MORN4 CLEC9A BMP2K DCTN4 GABRR2 ATF7IP CABP2 TADA1 INTS4 C4orf46 MBD3 OGT DND1 MLANA IRS1 NUCB1 SEMA6A GPR21 SPIN1 DLGAP1 S100A7A CRCT1 ZNF41 TSPO2 DMXL1 TERF2 INTS15 TFRC ATP1B4 BATF EPB41L4A RPS5 TRAF3 SLC30A3 ACRV1 IL13 KIF1C STAT4 CD58 NMUR1 BBOX1 GPR156 CEP290 UTF1 FAM107A USP1 TAF1D UAP1 KLHL31 ZBTB1 BAALC ASCL1 DMTF1 DPYD STX16 DDIT4 NUP93 MYCBP ADAM28 GAS7 TMPRSS6 KRR1 CDX1 ATP6V1B1 MS4A3 ZNF711 PHKB SNCAIP CCDC174 PHF8 TSGA13 NXPE4 IZUMO2 HTR3A TFAP2D ANKRD11 LCE1D MCM6 WWP2 SOX21 RRM2 VEZF1 KLHDC10 TCF21 ZNF773 HIC2 CYLD SETD5 BLK ELOA FADS3 RNF2 KIF11 AUH SWAP70 SH3BGRL2 LSG1 CTDNEP1 LMF2 RBM4 RRN3 PRDX4 OR9G1 CHRM5 TSKS CLIP3 EXOC2 ZNF697 IFITM1 HPX INTS2 CEBPE PRKAR1B NSD2 TTK GOSR1 LRTM2 TRIP12 FADD QSER1 CD300LG COL15A1 CFAP65 LILRB5 POU3F3 CLP1 FAM89A NPAS3 KEL FARS2 REV3L SLC39A6 GANAB ADRA2B NR1I2 CUX2 SNRNP200 CPSF6 GRIK4 DNAJC8 OSBPL8 TLR7 PHC3 ZNF671 ART1 TACC2 KMT2A FAM89B UTS2 SMG6 CRYGB EGLN3 MCAT POLL ZNF391 SLC25A47 CD33 SEC24A HTR2A PHETA1 ZNF143 EDIL3 TAL2 AFF3 FBN1 KMT5A PKLR ATOSA MIPOL1 PIAS2 AGPAT2 NXF1 SIM1 CASP8AP2 AADACL3 CCR4 TGIF2 IFI30 KRT37 ZNF678 CHST12 SLC1A1 XXYLT1 SLC7A1 MATCAP2 CXCL1 DNAJC7 PIANP CAVIN3 PLD4 ENTREP3 SYTL1 HRK ORC4 EMP3 C22orf31 ZNF510 ZNF512B EWSR1 AQP8 CACNA1H POLR3A CEACAM21 CATSPERT MAML1 PIP5K1C EDRF1 NAE1 ADAD2 OR1A2 ARRDC3 COX10 ATP6V1G2 ANXA1 SSTR3 CLCN1 LRRC8C MAT1A MBTD1 RAB27B ZNF830 CREBBP CORO2A AHCYL1 TBX1 SMIM43 EIF3E ZNF85 SENP6 HSF1 BRCA2 RMND5B UBXN7 ASCC3 LCN15 LCE3D NDST4 TAAR2 NUDT11 RBM15 ZNF746 SOX9 MYO19 SLC13A4 CCL1 ZNF337 SERPINH1 ZNF600 CD1C ZNF404 LRP6 PAX7 DCAF4L2 WDR59 PARP14 SCHIP1 SLC2A11 PRPF31 MTSS2 SPPL2B HOXD10 TBC1D25 CXCR5 POT1 ICE1 SMYD5 MS4A2 KMT5B EBAG9 SPEN TUBGCP2 ZNF573 CCDC181 LSM6 INSL3 BAAT COL2A1 COG7 SOX18 NOL8 NCF2 IGFBP5 SSTR1 RNF25 GJA3 RGSL1 ZNF10 SMAD5 IQGAP1 WIPF2 RBM22 IFI16 KLHL29 DDX42 F11 SIAH2 PROCR KCNK9 CRB1 ERBB3 TIMM17B SCARA3 DNAJC16 NACC2 CSDE1 CABP5 KRT1 PMS2 ZNF639 POU3F2 ZNF74 PHLDA2 DMBT1 SLC6A4 USP6 B3GNT5 RPS4Y1 DLG5 STK39 MGA TARBP2 RSBN1 ALDH1B1 FAM120C CARD16 AP3D1 CCT8L2 COL1A1 KCNIP3 GMPPB ABCF3 FCGR1A MEF2B TRIM28 ABCD3 CHIT1 RAB26 ADM2 BTF3 PAK1IP1 NEK9 GLCCI1 SNIP1 ARL2BP GPHN VPS37C GLRX TFF2 PPP4R3A CDC25A POLR3C CYSLTR2 TGM3 ZHX2 UQCR11 TSSK2 DDC ZNF763 ATAD2B DDX56 ZNF45 EPPK1 CEACAM7 CDCA2 GNAI3 PPP1R12A DNAI7 TTLL12 A4GALT SPRR4 TPSG1 ADAM10 HDAC6 SLC30A9 BMP3 PDIA3 MCTP2 PTPN9 CEP85L ZFP14 ZNF146 ZNF512 EPHB1 MAST2 AKT3 TOB2 PGF SAT2 POLR1G SUPT5H SNF8 MTERF3 CHRNA4 MEX3A YTHDF3 CLCF1 ZEB1 EDDM3A JMJD1C KIF26A RILPL2 TM4SF1 ZNF668 TM9SF3 RPS24 MMP11 CLEC14A FUBP3 MAPKAPK2 NAT8 STXBP2 PRKRA ANGPT4 SSUH2 COTL1 BUB1 SS18 CARD14 DUSP12 SS18L1 PRRX2 NCKAP1L DDAH1 MIS12 MID1 ZNF547 MLLT11 FAIM2 EIF2B1 ADCY7 SQOR B4GALT1 ZNF469 SLC35B1 CENATAC GDF2 GJC2 FTL LRP2BP PROX1 CDC42EP1 NSUN6 NRF1 CFAP410 LIN54 BAG6 NDUFV1 MPDU1 ZBTB24 RTL9 ZBTB48 SCAP ZNF799 CHST15 SLC7A9 HIRA MYH7 CRX PHOX2A PAEP HIP1 ADPRHL1 PRMT5 CALR ERCC6 FGA KIFC2 TCTN3 PAPPA2 LHX1 GNG4 MEOX2 STRN4 VCAM1 TRIM33 TTC4 JRK SMC4 E2F5 NOVA1 CCND1 SYNPO FCN2 TRIM50 FOXO3 HHATL NSUN3 RAD17 OLFM1 NUP205 ALDH3B2 WDR1 RC3H2 CHRNB2 TRAP1 NOS1AP ZNF518A TIGD1 MGRN1 IL26 CRACD SNAP91 PRB2 ECEL1 JPH4 STIL PCDHB8 HGS NDOR1 ZNF33B CYTH1 ZNF134 SNX25 TNFRSF9 EBF3 LAPTM5 UBAP2 ADAM19 ADNP2 HSBP1 KTN1 HIF1A N4BP2 HOXC8 PRKD2 ANO9 MYH9 DROSHA ZNF302 IFT81 DMAC2 PSME3IP1 RLF KCNN4 GPS1 NR2F1 ZNF439 NOP56 IGF1R BUD31 SULT1E1 NR6A1 ZNF99 PBX1 MC3R WASF2 MISP CEMIP2 APCDD1 NXT2 RBMS1 PAMR1 ZNF606 BIVM VTCN1 ZNF184 GSTCD NPC2 BDP1 P4HA2 SPAG5 CLCA4 CDCA7L ATP2C2 TSPAN5 SLC10A3 ALDOB NARS2 HOXB9 PDE7B ZNF260 CYP2C9 CD63 ELF1 C10orf88 SHC3 MB21D2 PALLD DEF6 RRH PLAC9 DNASE1 CIMIP4 GRN ATOH1 ATP6V0C SIX6 FNDC7 AURKAIP1 CAMK2G ITGB2 OR2M2 RNF13 HLA-F GGA3 ZFPM1 APC ZNF695 CLDN4 ESRRB MED14 OSBPL1A ALDH3A1 PDCD7 EGFL7 SLC16A1 BCL2L10 PUM3 RARG DDX17 ZNF664 ZNF585A CDSN PRSS50 ZNF140 CPA2 ITPR2 DOK6 NOX1 F2 TMC8 RBM23 BFSP2 NUTM1 GJC1 CRBN AKAP7 FRMD4B FOXD3 FGF1 OSGEPL1 NEU2 ASF1A FGF3 MESP1 DYRK2 ZNF446 RNF40 ZFYVE9 SALL3 XRCC3 NXPE1 ZMYM1 PCDHB7 KLK2 CEACAM19 CDK12 PCGF2 RNF114 AIRE GCSAM KIR3DL1 FXYD6 BCAS2 IRF1 ZBTB4 ZFP36L2 ATG2B EEF2KMT CHMP5 LHPP PKN2 PCDHB16 ARHGEF11 ELOVL2 CEP250 KDM7A SLC34A3 ATP2A3 NKX2-8 RALGPS1 HDAC11 FBXO11 SBK1 NDC1 NGDN RPRD2 CER1 PDE8A ZNF527 DYNLT2 FLII PM20D2 KIF1B GJB3 NEUROD6 BTG1 CNN2 GALNT5 CREB3L4 PRDM14 DZIP1 WDSUB1 CXXC5 TFR2 AQP6 MLLT1 USP24 ZNF529 FADS1 CASP7 SEMA3A NPAT C10orf67 ACVR1B SLC38A1 VPS16 VDR GRIK5 CEP192 REXO4 KCNE1 OGFR ZNF599 GRAP2 SUPT4H1 ANK1 BORCS6 DIO1 ACTB LIMA1 SYNM MBD5 PTBP1 GPR52 LYG2 DISP3 VASN OLR1 MPHOSPH8 TRUB2 BRD1 HAT1 BTNL3 CST1 SARM1 GPT2 PYGO2 INHBC SETD6 KLHL23 NISCH IRF4 SPRR3 APCDD1L ADNP HDGFL1 CYP2C8 EIF4EBP1 TIGD4 TCIRG1 CCDC191 TFAP4 ZNF227 CFLAR SORBS3 METTL1 CRYBB1 CDCA7 P3H3 CNIH4 TRIM48 ZNF300 LCLAT1 DVL2 CD160 TRIB3 HIPK1 UBXN4 RORA CYP2A13 F2R ANP32D ZNF467 AVPR1A SIN3B NIF3L1 SPX UBA1 CREM RBPJ DDX6 NFKB1 GLP1R ADAMTS12 ATF7IP2 POLRMT CADPS2 CFAP97 CSGALNACT2 BCHE COMMD1 MUC5B CLCC1 ZNF254 VPS35 NIBAN1 ZNF550 CTCF WAS USP38 PCBD2 KRT32 CDC34 CASD1 ANXA2R KDM4A OR1D2 SUN5 ECM1 IKBIP CENPF KCNH8 SNAPC1 POLR3F MAP3K14 CSRP1 CDK2AP2 CD93 FZD9 AKAP8L PRKX SOX11 RNF4 AMELY TBX10 PARP11 IRAK4 PPP2CA TRAM1L1 TEKTL1 H1-0 NCOA2 SP3 OLIG2 CTNNB1 CHST3 SERPINA10 INPP4A PRP4K CDC5L RCE1 POLR3E TNFSF8 CCDC93 GTPBP10 ZNF787 AKAP1 FBXO46 WSB1 HHLA2 ZNF135 LMNA ZNF16 STX1A BCAT2 CCNL1 REM2 ZNF175 SORL1 RNF17 SPIN2B APOL2 OGA DPM3 ZNF627 STARD5 CUEDC1 ZNF816 KDM5B FCGRT GGT7 NHLH1 CCDC13 TRIM31 LPAR6 CEBPZ CDCA5 SNRPC PTCD3 FUZ NKX3-1 FASLG LSR SH3PXD2B AGL ZDHHC15 ZNF429 RIC1 LUC7L3 ZNF473 ZNF362 ZNF662 GPR173 IFT140 CNGB1 FGF16 TTC36 ATP5PB CACNA1S HACE1 COL9A1 MFSD2A SNX13 ZNF417 SPDEF TBATA HOXB5 CIRBP GPR4 TMEM161A SYN1 ZNF530 TFDP2 KCNIP2 MAFA ZNF837 ZNF595 ALOX12B CCDC97 ZNF222 FBL LUZP4 AKAP11 PRPSAP1 P2RX2 ZUP1 GRM8 MXI1 PITRM1 ATP13A1 PPM1D HHLA1 ZNF630 C20orf141 XPO6 ACTL7A GTF2I CNR1 GNL2 ZNF44 PCSK2 RHCG SENP7 TNS2 RDH8 SATB1 KANSL1L CCDC198
